Source: Rummagene, which extracts columns of genes from supplementary tables. Genes are given as human symbols even where the study used another organism, and not in the table's order.

Genes (44): AIF1 MSI2 ASCL1 SOX1 MBP TSPO CNP DLG4 SLC1A3 MAP2 MSI1 CX3CR1 CD68 NCAM1 ENO2 PAX3 ALDH1L1 SLC18A3 SLC6A3 TBR1 SLC6A1 GRIN2A PPP1R1B GAP43 CD14 IGFBP3 OLIG2 TMEM119 AQP4 OTX2 GAD2 S100B DBH CD40 PTPRC GRIN1 SOX2 PAX6 PITX3 MOG CDH2 SLC18A2 GRIN2B MAG
Column: ijms-23-11734.nxml--Unnamed_0
Caption: Neural-specific biomarkers are useful to detect the progression of these neurodegenerative diseases (Figure 1, **Table 5**)  List of neural-specific markers used in neuroscience researchNeural Stem CellsMSI1MSI2NestinNCADPAX3PAX6SOX1SOX2OTX2CASPR1ASCL1Immature NeuronsNeuroDTBR1STMNNCAMNSEMature NeuronsTuj1MAP2TauNFH/M/LSynaptophysinPSD95GAP43Cholinergic NeuronsAChEVACHTDopaminergic NeuronsDBHDATNETGirk2Nurr1Lmx1bFoxA2DARPP-32PITX3GABAergic NeuronsGABA-A receptor beta1GAD65GAD67GAT1VGAT/VIAATGlutamatergic NeuronsGSvGluT1vGluT2NMDAR1NMDAR2ANMDAR2BSerotonergic NeuronsTPHVMAT2OligodendrocytesOLIG2MBPMOGMAGCNPaseAstrocytesS100BAQP4IGFBP3ALDH1L1GTAldolaseGLASTGal-3MicrogliaIBA1CX3CR1CD40CD45CD14CD16CD68HLA-DRC1qAiNOSFerritinVimentinTSPOP2Y12RTMEM119

Paper: PMC9570151
